Paper: PMC9822106 (part 128 of 178)
Source: Rummagene, which extracts columns of genes from supplementary tables. Genes are given as human symbols even where the study used another organism, and not in the table's order.

Column: pcbi.1010761.s009.xlsx-Epi_GEMs-V5504
Genes (38): CLIP4, ARRDC4, KAT2B, KRT15, CFD, POSTN, INPP5A, KLHL17, TYW1B, ZNF773, PLEKHG2, SIRPB1, ZBTB21, ZNF500, TGM1, TYMS, TIPE2, NTRK2, RDH5, HSPA1L, NR4A3, F2R, SMARCD3, RARRES1, FIBIN, SOD2, APLNR, SPON2, TBC1D2B, TMF1, ARID3B, ALDH3A1, CDYL2, MEST, PAK1, PIF1, IL1A, ACTG2

Column: pcbi.1010761.s009.xlsx-Epi_GEMs-V5505
Genes (38): CCR5, DNHD1, SORBS2, NBPF10, MYOM2, PID1, AXL, TNFRSF10D, CACNA2D3, RIN3, FTH1, CRCT1, AP4E1, IGSF6, ENC1, CHKB, ZNF222, BTN3A3, RAB29, CD1A, KLHL17, CFD, A2ML1, ZNF426, NCCRP1, PAGE2, TLR10, TMEM143, TMEM131L, SLC8A1, NFIB, CCL3, AGAP4, DPT, ULK2, MNDA, SELENOM, SMIM43

Column: pcbi.1010761.s009.xlsx-Epi_GEMs-V5506
Genes (39): TFPI2, PGBD4, CYP2R1, DNAJC10, LRRC15, STEAP4, CSTB, GGT5, KLHL17, IRAG1, PRCP, RLN1, SLC25A42, CPM, MAP9, CSF2RA, FAM167B, RCSD1, ZNF699, RAB37, SLC16A10, CD300A, CYYR1, ZCCHC24, NNMT, HACE1, SLC2A6, CASP2, ZNF100, BICRAL, PRKCB, CCL5, CD40LG, DEFB1, KLK6, CCDC170, HUS1B, INPP5K, ZNF419

Column: pcbi.1010761.s009.xlsx-Epi_GEMs-V5507
Genes (40): IL3RA, ZBTB34, IL2RB, RUNX2, SLC24A1, ID2, KLHL17, FBXO41, CXCR2, UBXN2B, ELL, UPK1B, ACCS, STAT4, TCN2, TESC, RNASEK, HPSE, MMP25, CYB5R5, DRC2, HK2, RRAGD, MUC4, KRT14, SNX9, TBC1D2B, AOC1, RETN, KLRG1, ZNF184, REM2, VAV1, SYNE3, CD163, RLN2, NBPF12, CLEC4E, OSBPL5, ZNF671

Column: pcbi.1010761.s009.xlsx-Epi_GEMs-V5508
Genes (40): AMPD3, SULT2B1, HERC6, LTA, C2CD4B, XCL2, KLHL17, TNIP3, FAM169A, OASL, ZNF829, MXRA8, H1-0, SMC1A, IPCEF1, KRT15, LGALS3, TAFA2, HTRA1, S100A4, ZSCAN18, MT2A, MGLL, CD74, ASGR2, KIF19, CMTM2, ZNF500, USP21, ZNF570, PTX3, SLCO2B1, ZNF8, ZNF585A, NECTIN4, H2AX, MAP4K2, SLFN13, NR2F1, SEZ6

Column: pcbi.1010761.s009.xlsx-Epi_GEMs-V5509
Genes (37): INPP4B, BCLAF3, LRRC26, TXNIP, NFKBIA, TMED8, TOR4A, HK2, ZNF589, TIGD7, APOBR, KLHL17, MDC1, DTHD1, CFP, CD160, MTMR11, ARHGEF6, HRH2, TVP23C, FMNL3, ITK, ZNF134, SLC17A5, DNASE1L3, DCP1B, ALDH1A1, PTX3, FASLG, JCHAIN, ST8SIA4, PYROXD2, ANKRD36B, WNT10A, PIGN, NCR1, ZNF879

Column: pcbi.1010761.s009.xlsx-Epi_GEMs-V5510
Genes (31): EID3, DEFB4A, CD8A, LMOD3, FAM184B, SPARC, CCL3L3, LRRC7, HACD1, S100A9, MAN2A2, HSPA6, SPNS3, SLC16A3, ZNF615, FCHSD1, KLHL17, SLC1A7, VPS9D1, ACAP3, PROSER3, PRKCB, SMIM43, CCDC88A, PIKFYVE, ATP6V1A, CD40, LFNG, SLC26A2, DFFB, STC1

Column: pcbi.1010761.s009.xlsx-Epi_GEMs-V5511
Genes (41): MT1H, RALGPS2, BCL2A1, PRF1, SLFN11, LRP3, PARD6B, ZNF529, CLDN14, CIPC, SIDT1, CD6, NICN1, DYSF, KLHL17, ZBP1, GPR132, TRPV2, PHLPP2, ABCD1, TMEM91, TAF1A, CPNE8, CXCL9, CHN1, TF, TSC22D1, PTCRA, MAPK11, IRF9, PGBD4, COL11A1, FILIP1L, FASLG, ZFP82, NLRP12, NATD1, F2R, CALD1, NADSYN1, TMPRSS11B

Column: pcbi.1010761.s009.xlsx-Epi_GEMs-V5512
Genes (35): KLHL17, TGM2, DENND4B, NMUR1, COCH, FRY, WDR76, SS18L1, GPX2, TNIK, LRRC75A, ATP8B2, SFRP2, MB, ELN, CHI3L2, ARHGAP19, RNF39, BST1, SLC7A11, KLRF1, NHERF2, TM7SF2, IQCN, ZNF430, ENTPD1, GPR171, APBA2, LY9, CKS2, ACP6, AMTN, BLVRB, NUP210, ZGLP1

Column: pcbi.1010761.s009.xlsx-Epi_GEMs-V5513
Genes (37): HEY1, CHI3L1, IL6R, IL36G, ZNF529, CATSPERG, RPS27, KCNJ8, FGD3, OTOA, KLHL17, GPR155, TRIM39, AK9, FUT8, LCN2, ADGRF1, METTL18, ZNF26, SH2D2A, NRL, MGST2, DKK1, TRIM46, ADAP2, CCDC18, EGR3, ZNF331, UNC13D, TCEAL9, AGER, CLIC3, MASP1, SLC4A8, NRP1, MIS18BP1, HK2

Column: pcbi.1010761.s009.xlsx-Epi_GEMs-V5514
Genes (39): MCAM, PPM1N, PDE6B, DHX37, ZNF563, PIP5K1B, TNFAIP2, TYROBP, TNFRSF1B, CAPG, RHOU, MMP10, LIF, RPL3, ITPKB, PSCA, CACNB1, KLK8, EDRF1, SLC4A8, ZNF808, VIPR2, RAB24, TIRAP, SPIB, COG1, RELN, SLPI, KLHL17, CD248, NAP1L2, MAGEE1, CHST2, CHRNA1, FLVCR2, CD40, RIPOR2, FRZB, MCOLN2

Column: pcbi.1010761.s009.xlsx-Epi_GEMs-V5515
Genes (40): ZNF107, TYMS, RFLNB, MT1E, CDADC1, AGR3, TNFRSF13C, SMAD7, NINL, RLN1, CCL8, ZNF587, ZNF516, HIRA, DLL4, PELI2, MASP1, CD79B, KLHL17, KRT16, FAM13C, NFKBIA, ALDH5A1, IL11, LYN, ACTC1, NBAS, CRABP2, VSTM1, RGL4, VNN2, EPHB6, FBN1, LRRN3, MLKL, APOBEC3A, ZNF420, SERPINB2, FGL2, MDC1

Column: pcbi.1010761.s009.xlsx-Epi_GEMs-V5516
Genes (40): TMPRSS6, ZNF77, FABP3, ASPN, IL36G, CXCL17, NEXN, KRT6A, SLC16A4, KLHL17, FGFBP2, FHL1, MSMB, CST3, NAPB, NOSTRIN, CCN5, ZHX3, ZNF493, JHY, SIRPA, IKZF5, SLC36A4, ZNF865, BACE2, MATN3, KRT86, ZNF230, SERP2, LYZ, ELN, MMP19, TNFRSF11B, FLVCR1, ZNF467, AMIGO2, USP35, MPP1, KRTDAP, NEIL2

Column: pcbi.1010761.s009.xlsx-Epi_GEMs-V5517
Genes (39): WFDC2, ZNF74, RGS13, LMTK3, KLHL26, LYZ, SMKR1, SOD2, POU3F1, SLC2A11, ZNF101, KLHL17, C1QB, TNNT3, KIR3DL1, CCPG1, IL1R1, FRY, VIPR2, C1orf21, TIGIT, LAPTM4A, CSTB, PREX1, ZNF589, GPR15LG, LPCAT1, ISG15, TNXB, MS4A1, TMCO6, SERP2, CAPRIN2, NOTCH1, IL33, PDPR, GIMAP7, ACTN1, GKAP1

Column: pcbi.1010761.s009.xlsx-Epi_GEMs-V5518
Genes (41): MYCL, PTPRO, CKLF, IL2RA, RHOBTB3, EXTL3, CH25H, SCGB1A1, KLHL6, TPD52, NICN1, FILIP1L, TAF6L, SH3BGRL2, LDB2, KCTD13, KRTDAP, GATA3, TNFRSF8, APOL1, SLC10A7, CPNE7, ZFP90, NEXN, KLHL17, LMTK2, SPP1, ZNF10, CEBPA, FAM117A, IL3RA, ANXA1, CNNM3, LY6D, GNG2, VPS9D1, SLC4A7, ZKSCAN2, UNC13D, BCAT1, PDGFRA

Column: pcbi.1010761.s009.xlsx-Epi_GEMs-V5519
Genes (42): GTF2H2C, BGN, SLFN12L, TOX, SORL1, CAPN10, HP, SPINK2, MARCO, CTC1, CLEC4A, CCDC191, CIMIP2B, RANBP10, LGALS2, NBPF20, BHLHE40, MICA, CD59, CDAN1, DMXL2, KLHL17, GDPGP1, SULF1, SFRP1, NFKBID, GCNT2, RPA4, THBS2, FRY, ZFP30, LIN7A, ZNF786, ANGPTL4, RHOB, PLXDC1, PTHLH, SCN9A, CARNS1, CFB, KRT23, TIE1

Column: pcbi.1010761.s009.xlsx-Epi_GEMs-V5520
Genes (35): ADAMDEC1, GAB1, MAGEE1, FCRLB, PELI3, HOXD8, FCGR2A, NEIL1, GMIP, SLC25A38, ST8SIA4, TIRAP, PLEKHG2, GPR15LG, NAMPT, ABHD5, CLDND2, GAS7, TTN, HOXB3, PLAG1, NCR3, CD248, CALML5, ZNF410, GPAT3, ZBP1, CR2, KLHL17, P2RY11, SYP, COL9A3, SUSD1, PRDX1, BPIFB1

Column: pcbi.1010761.s009.xlsx-Epi_GEMs-V5521
Genes (41): DIRAS3, CD19, HK2, APBA2, NOD2, C12orf75, EMCN, SLFN13, FAM110D, COL13A1, SCEL, ZNF180, FAM117B, ZNF792, ASGR2, MT1H, KLHL17, TARBP1, CASP10, PXDN, SLC7A11, GATA3, KLRG1, PTPN22, HPSE, LY6D, CES4A, RNF125, PTX3, IQCN, ITGA5, LTB4R, ALDH3B1, PRDM8, DUSP1, CALD1, SLC25A45, GPR146, MMP10, IL1RAP, IGFBP5

Column: pcbi.1010761.s009.xlsx-Epi_GEMs-V5522
Genes (38): ABAT, TIMP1, ZNF573, LY6G5C, CD300E, PDLIM3, TNRC6C, ZHX2, FRAT1, TSHZ2, SH2B2, MAP3K12, NCF4, UTS2, SPRR2F, SIGLEC10, CCN1, BGN, ZNF141, RIPK2, KLHL17, IGF2, SLAMF6, PECAM1, ABCD1, SYNJ1, RNF39, RAB24, BLNK, KRT4, APOM, CFP, LMCD1, ZSCAN18, POMC, CBFA2T3, AXL, CNN3

Column: pcbi.1010761.s009.xlsx-Epi_GEMs-V5523
Genes (42): ACKR4, LAIR2, CD96, ST8SIA4, LAMP3, ZDHHC2, ZNF251, ATG9B, IL18RAP, PTGDR, KLHL17, SCML4, LGALS9B, GADD45G, PRKCA, GNA15, CCR5, GNG8, ACADSB, HAMP, TMEM62, IL11RA, CD226, CNNM3, ZNF566, CDK1, IL9R, EGR2, AKR1C1, CHST2, SLC39A8, TSPAN13, L3MBTL3, NECTIN4, AGAP6, ASB2, PDGFB, CSF2RA, TINAGL1, DYNLT2, APOLD1, EPHA4

Column: pcbi.1010761.s009.xlsx-Epi_GEMs-V5524
Genes (41): LACTB, MYBL1, TNFRSF13C, CISH, LHFPL6, CEBPB, TNFSF15, ALOX5, SEMA7A, ANKRD36B, AQP1, ZNF253, SERPINA1, ZNF331, LMTK1, HPS1, NPHP3, KIR2DL3, ZNF585A, ZNF468, IDNK, KLHL17, HEPHL1, ELAPOR1, TKTL1, ZNF778, EDN2, FANCA, RAB13, PIF1, SERPINB4, SPIN2B, USP35, MCTP1, TTC9, RHOV, TNNC1, CD79B, CHSY1, FBLN2, MUCL1

Column: pcbi.1010761.s009.xlsx-Epi_GEMs-V5525
Genes (40): LAMC2, KDM4C, ST8SIA1, SMIM22, GOLGA4, CXCL10, ZNF814, NTRK2, NAPB, MGST1, OMD, BCL2, TNC, TIGIT, GPR27, NQO1, LEF1, ARK2C, DPF3, ADAP2, SPON2, CRIP2, ANKRD44, RASSF4, KAT2B, SCIMP, CCNA2, TIMP2, IL2, ZSCAN16, C3AR1, KRT6C, GTSF1, PGAP3, CNBD2, LRRK2, IPCEF1, ZNF799, BICRAL, KLHL17

Column: pcbi.1010761.s009.xlsx-Epi_GEMs-V5526
Genes (38): PUS10, AKAP5, BCAT1, SULF1, SLC10A7, SAT1, DPYD, SLA, ELAPOR1, TVP23C, ICA1L, PRIMPOL, STAT2, SRGAP2C, ITIH5, CSF3, SNCG, ZCCHC24, TAF1A, AMT, ZNF441, FANCA, KCTD2, CXCL14, JAK3, MPP7, FCGBP, SPRR2B, FAM3D, KLHL17, PLCB2, CCL4, ZNF525, RASSF6, SPRR2G, TRIM35, ITPKB, MS4A7

Column: pcbi.1010761.s009.xlsx-Epi_GEMs-V5527
Genes (38): CST6, TRAPPC14, ZNF540, ADGRF5, YOD1, LMO2, TMOD2, JHY, MRGPRF, SERPINH1, LCE3D, UBXN2B, RLN1, ALPL, ANXA3, L3MBTL4, C12orf42, NPEPL1, ISG15, CD40LG, ID2, PRKCE, CDA, NFKBIA, AP1S2, TFR2, TMEM200A, GNG8, CTSG, H2AC8, DAPK1, PRH1, ENO3, KLHL17, FUOM, POU5F2, COL13A1, TNNC2

Column: pcbi.1010761.s009.xlsx-Epi_GEMs-V5528
Genes (39): PROX1, SRGAP3, CPAMD8, SLCO2A1, FCMR, ACSL6, LAPTM4A, KLHL17, ANKS1B, SLC16A7, FXYD7, RHOBTB3, CTC1, FRMD3, APP, FCRL1, ZNF816, ZNF563, NPPC, GOLGA4, PABPC3, SFRP1, MARCKSL1, PCSK5, SETD1A, TNFRSF9, MYBL1, PDZD4, ACTC1, MNMIP1, TTYH3, XCL2, KCTD7, TP53INP2, MAP9, CNNM3, CREM, CST7, APOLD1

Column: pcbi.1010761.s009.xlsx-Epi_GEMs-V5529
Genes (38): DPEP2, EVI5L, USP6, RETREG1, CAVIN2, FLT1, DTX3, CSKMT, CRCT1, MICA, PAK1, PLAUR, NKD2, S100A6, ATP8B2, RASSF4, PRR4, CTSG, SLC22A15, ITK, ZNF615, C2CD4B, COXFA4L3, PTGIR, SDCBP2, MGST1, EPCIP, CD68, CDYL2, CD74, CDAN1, FBXO41, ZNF816, GDPD1, KLHL17, CXCL5, RGS9, BLNK

Column: pcbi.1010761.s009.xlsx-Epi_GEMs-V5530
Genes (39): AGER, CCNA2, ZAP70, SNCG, FAM3D, THEMIS, CD24, CFB, NFAM1, CD8B, FBN2, ENO3, HDAC9, RCN3, NLRC3, KLHL17, MATN3, ZBTB18, TXNIP, SEMA3A, SCAI, CAPN3, PPM1L, MAP3K12, FAM43A, ADHFE1, RFX3, ZNF577, BFSP2, HBA1, ZNF92, TMEM86B, CALML5, SAT1, KICS2, RASGRP4, DDX51, EREG, ZNF566

Column: pcbi.1010761.s009.xlsx-Epi_GEMs-V5531
Genes (43): TADA2B, TXNDC16, KLHDC7B, SEC31B, MYO1F, SERPINB2, CCDC3, RPS29, GFI1, RRAD, DST, EPHX2, UBE2S, STC2, CCN1, TMSB15B, NUP210, RAB37, NICN1, CEP85L, CCDC142, LGALS3, RTKN2, HAS1, SYNM, ACTA1, KLHL17, ZNF703, CD209, CD70, MPP1, LYN, ZNF141, PXDN, ZNF304, MMEL1, VSIG1, DYRK1B, DENND11, CDKN1A, TRANK1, MTM1, MLLT11

Column: pcbi.1010761.s009.xlsx-Epi_GEMs-V5532
Genes (37): PKHD1L1, DYRK2, CCL4, KBTBD7, CPNE8, RSKR, MAGEE1, GASK1B, PCED1A, ACKR1, KLHL17, ZIK1, CST1, SRD5A3, MAP9, GPR55, ITGA4, STC2, CTSV, SULT1A1, JAKMIP2, IRAG2, SFMBT2, PDLIM3, SPP1, TDO2, IL1R1, ZNF420, HEG1, FBXO46, MYO15B, SLAMF6, TAF1A, TNC, SORL1, ZNF12, KRT16

Column: pcbi.1010761.s009.xlsx-Epi_GEMs-V5533
Genes (40): CXCL12, IFI6, CAPN12, USP49, AKR1B10, ZNF507, NFE2, ADAP2, ADAMTS6, ARL11, TRAT1, SBSN, CCNA2, LY9, MORN3, PRKCE, MUC4, PPM1D, KDR, GALC, TMT1A, NXPH4, CCR4, NBPF19, LMTK2, KRT4, SPINT2, ENPP5, TMPRSS2, PREX1, PROB1, SESTD1, KLHL17, TNFRSF1B, ZEB1, HBA1, CES4A, MT1H, SPRR2A, GLCCI1

Column: pcbi.1010761.s009.xlsx-Epi_GEMs-V5534
Genes (32): COL9A3, CDH23, TIRAP, FAM169A, TRAF6, SPEF2, RFX3, ZNF865, AP3M2, CCN2, GOLGA8Q, COL17A1, AOAH, ABCD1, PDP2, AGMAT, KLHL17, YPEL1, DUSP2, LEPR, THBS4, GATA2, AGR3, CNNM2, MMP1, APOL3, BLVRB, GPR183, ADGRL4, MEI1, DUSP6, TTC16

Column: pcbi.1010761.s009.xlsx-Epi_GEMs-V5535
Genes (36): TCEANC, STXBP6, NID1, ZG16B, ZNF134, ZNF440, RANBP9, ZNF595, TAFA2, SOWAHD, DUSP4, EFNA5, FRS3, IGFBP5, KIR2DL1, GCNT4, NBPF9, DBF4B, CD74, CTSK, MAP3K10, POU5F2, FCHSD2, SEZ6, BHLHE40, KLHL17, MAP7D3, ZNF182, FANK1, ZNF775, HARBI1, USP6, ATP7A, CLEC16A, ZFP30, NPIPA1

Column: pcbi.1010761.s009.xlsx-Epi_GEMs-V5536
Genes (38): SPATA13, BEX4, KLHL17, COL4A1, SLAMF7, ESR2, TDO2, H4C8, ZNF775, KLRC1, H2AZ1, ZNF484, PRKACB, CRTAM, ATG16L2, ZBTB49, RINL, TSC22D1, CH25H, SCGB3A1, ZNF134, PLCL2, SLITRK4, FTL, OLFM2, ZKSCAN2, SLC25A44, ITGAX, GLCCI1, IL10, BCAS1, ZBTB40, ING5, FCRLB, TESPA1, GCNT4, ADHFE1, SOX9

Column: pcbi.1010761.s009.xlsx-Epi_GEMs-V5537
Genes (36): TMPRSS11D, AMT, RINL, CLDN14, SLC24A4, PHC1, HOXB3, ZNHIT6, KRT86, KRT75, GRHL1, BCAT1, AKAP12, ADTRP, ZNF563, PLAUR, HNMT, RHOJ, CRTAM, GFI1, WFDC2, HRH2, CYP24A1, UBASH3B, DGAT2, SNX10, H3C10, LY86, PTAFR, B3GNT7, EVI5L, ARHGEF11, UCHL1, TTC9, KLHL17, PLPP3

Column: pcbi.1010761.s009.xlsx-Epi_GEMs-V5538
Genes (41): FBLN7, PPIAL4G, KLHL17, ARMCX3, PTPRE, ZNF773, MATN2, ZNF273, AKR1B10, LFNG, CLCN6, LRRC27, PLA2G2A, TESC, MAP9, IL1A, LILRB4, COXFA4L3, TINAGL1, PPBP, DISC1, FAM8A1, CYBB, GUCY1A1, ZNF527, SERINC2, PDZK1IP1, SPATA13, CXCL13, TSPAN5, PDE2A, ANKH, DENND4B, CD1A, TNIP3, LDB2, ZNF573, VAMP1, CLEC11A, HLX, AKR1C2

Column: pcbi.1010761.s009.xlsx-Epi_GEMs-V5539
Genes (35): EMILIN2, ZBTB16, EMP2, PRR4, SPNS2, NCAM1, HAGHL, POMC, IL1B, SPMIP8, ALDH1A3, PDGFB, STAG3, CMKLR1, KLHL17, ACCS, CNKSR3, S1PR3, SCGB1A1, CDKN3, CABLES2, SYNE3, FGF4, DLL4, SOX17, ABHD15, GPAT3, MYBL2, ZNF384, VILL, FAM24B, LYN, ZFAT, DRAXIN, DOCK10

Column: pcbi.1010761.s009.xlsx-Epi_GEMs-V5540
Genes (39): ZNF502, FPR3, ZCCHC18, BEST1, KLHL17, LGALS2, MEMO1, TNFRSF10D, ICOSLG, TMEM182, TPSB2, FOLR2, CMKLR1, BEX2, RHOJ, ZNF236, IKBKE, NIBAN3, ZNF280B, RBM45, LILRA4, DENND5A, LZTR1, S100A12, GNB4, SCN1B, ODAPH, STATH, TMC5, ROBO4, NOTCH3, TNFRSF1B, PRSS27, GABRP, SPRR2E, PLEKHB1, TSPAN2, IFITM10, CP

Column: pcbi.1010761.s009.xlsx-Epi_GEMs-V5541
Genes (41): CATSPER2, PTGS2, PCSK5, PTGER2, CXCR5, MRPL38, SAMD4A, COL12A1, CCL3, FXYD7, FUT8, ACTA2, ZFPM1, MTHFSD, NPL, UTF1, KCNE3, TCF7, KIR3DL2, TMPRSS11D, NDRG2, METAP1D, RALGAPA2, HS3ST1, FAM78A, PAGE2, TOP3B, QTGAL, SLFN13, WFDC2, SMIM5, UPK1B, CLDN5, TRAPPC9, GDPGP1, NUDT7, GNG8, ZNF136, TNF, KLHL17, FCHO1

Column: pcbi.1010761.s009.xlsx-Epi_GEMs-V5542
Genes (42): LRRC7, TNK2, MYL1, KIF20B, VSIG1, ANGPTL2, CDCA7, ATP8A1, NEU3, ZNF738, CLDN14, C12orf75, SLCO2B1, TFF3, ARRB1, KLHL17, C2, CD226, PLAGL1, TWIST2, JAKMIP1, SULT1A1, ATP9B, GRN, VSTM1, LIM2, NCF2, SLC8A1, CYRIA, DPT, PRAM1, TNFSF13B, PLAC8, PDE3B, SNAI1, CXCR6, HELB, ERO1B, S100A9, SPP1, ZNF468, MFAP4

Column: pcbi.1010761.s009.xlsx-Epi_GEMs-V5543
Genes (39): ARMC2, MMP19, PCOLCE, TOX2, RHOB, RGS2, CABP4, KLHL17, SLC16A4, SYNGAP1, ST6GAL1, SH3BP2, SFRP2, ZNF43, GNG4, SLC14A1, TMEM45A, IRAK3, CATSPERG, CLEC4C, PRSS27, SNAI2, TMEM100, CHN1, ICOS, MBNL3, DISC1, ZNF429, RABL2A, UBE2V1, FANCB, ZNF683, FABP4, USP9Y, CD226, H2AC6, KLRK1, XCL2, MSR1

Column: pcbi.1010761.s009.xlsx-Epi_GEMs-V5544
Genes (35): RND1, TOX, ZNF528, ZNF624, KCNE1, SIRPA, SLC30A4, NCCRP1, HMGB2, LGR6, C1orf21, HFE, IL1RN, TNNC2, ALDH3B1, ITK, AOC1, HCK, PLCL2, ERP27, NMUR1, PIK3CD, S100B, ZEB1, POLG, A2ML1, MAP3K10, KLHL17, CLEC4A, MGP, POU3F1, CADM1, PMP22, GDF15, ALDH5A1

Column: pcbi.1010761.s009.xlsx-Epi_GEMs-V5545
Genes (40): KLHL17, MLKL, ARRDC5, KLK11, CEP128, MKI67, ZNF432, ARHGAP19, APOBEC3H, TIRAP, ZBTB32, PAGE2, ZNF573, CST3, STXBP4, CTHRC1, SNTB1, KRT78, ZNF25, SEMA6B, SLC16A10, IL12RB1, ZNF844, GZMK, MYCT1, SATB1, RNASE7, ZBTB39, LSM14B, CDH23, CCND2, COL6A3, ARRB1, TGFB3, SERP2, RPS6KA4, RASSF2, PABIR3, PROCA1, RALGPS2

Column: pcbi.1010761.s009.xlsx-Epi_GEMs-V5546
Genes (40): ADGRF1, OTOA, LIPH, ZNF493, KLHL17, FAM13C, HSPA6, GOLGA8A, KLK1, STAP1, PDGFB, XYLT2, SLC25A35, CD300A, ZNF225, VNN2, FBLN7, IL4I1, PYHIN1, MMP1, PCOLCE, SERP2, DBF4B, OLFML3, INSR, WARS1, FLT4, LIX1L, CCL13, C20orf204, CD1E, SRPX, ITM2C, CES1, RAD51B, AGMAT, RNASE7, ZNF879, ADAMTS1, HDIP1

Column: pcbi.1010761.s009.xlsx-Epi_GEMs-V5547
Genes (42): AREG, ZNF626, MAN1C1, GFI1, SLC45A3, KLHL17, FRZB, TCEANC, EPHX2, ANKRD36B, TSHZ3, PLCB2, SAMD3, SLPI, MS4A1, ZFYVE26, USPL1, PTPN22, TMPRSS11A, GATA2, ZKSCAN2, SULT1A1, LYL1, TMEM182, CLDN7, NTRK1, ENTPD1, ACKR3, SMIM1, ADAMDEC1, EGFL7, FCER2, AP1M1, FMNL3, ZNF333, POU3F1, CCL7, NUP210, SORBS2, CALHM2, ENG, GRAMD1B

Column: pcbi.1010761.s009.xlsx-Epi_GEMs-V5548
Genes (37): ARMCX4, CFH, NNMT, ESM1, FGR, FAM184B, PDZD4, PRKAR2B, WIPF3, ABR, TRMT2B, ARHGEF15, ZSCAN12, E2F5, PKHD1L1, GRAP, MFAP4, FGD2, KLHL17, MAP1A, RIPOR2, TNFAIP3, IFIT3, CEACAM21, HBB, CTSL, IL33R, IL17A, ZNF592, TNFRSF12A, CCL17, CAVIN2, IGLL5, C17orf67, ZNF780B, ABCB1, LRP2BP

Column: pcbi.1010761.s009.xlsx-Epi_GEMs-V5549
Genes (36): ZNF160, ATP1A3, PPP1R3B, KLHL17, CCDC141, PCDH1, ETFBKMT, RENBP, CYP4F22, ITPK1, ACKR3, IL2RB, ODAPH, UVSSA, IL11RA, KCTD12, TRAF1, PF4, CYP1B1, HPGD, RLN2, MAP9, DNAAF1, GEM, SLC24A4, HHEX, C1QTNF3, TNC, IL18R1, P2RY8, KLRC2, UGCG, SLC4A8, SYTL2, ZSWIM6, ZNF382

Column: pcbi.1010761.s009.xlsx-Epi_GEMs-V5550
Genes (38): GRK5, KLK5, GGT1, LRIG2, LST1, CENPL, STMN1, COL4A2, SYT5, BEX4, SLAIN1, CARD11, ARAP3, NFKBIA, ARMH1, BCL2, NR5A2, PIK3CD, TBL1X, KIFC2, ZNF331, TOGARAM2, ZNF484, ANPEP, CD300C, ANXA3, SAXO6, PPBP, ZNF615, ATP9B, CD70, SLC14A1, A2ML1, CASS4, PTP4A3, KLHL17, LRRC37A2, MAP3K10

Column: pcbi.1010761.s009.xlsx-Epi_GEMs-V5551
Genes (40): DRAXIN, KLHL17, KRT78, CCDC152, NKG7, SPRR2B, CACNA2D3, RGS1, GLT1D1, TPK1, PLXDC2, ASAH1, HSPA6, NPIPA1, ITPRIPL1, NXPH4, MAL, TMEM154, IVL, GZF1, PTHLH, CH25H, STAMBPL1, ZNF564, H2AZ1, ADAM19, MT1H, SLPI, LAIR1, LCE3D, GABBR1, ADAMTS6, CD55, ACKR3, SLAIN1, SFRP1, GTSF1, HRH2, DMGDH, WFDC2

Column: pcbi.1010761.s009.xlsx-Epi_GEMs-V5552
Genes (38): TCAF2, TMEM176B, SLC25A35, IL1R2, CSGALNACT1, CA5B, IRF5, C1orf21, TAGAP, LY96, IL11, GPATCH1, MS4A6A, PAQR6, ZNF563, ZNF845, TMSB15B, PDGFB, MAD2L1, RHEX, ZNF569, UBA7, GRAP, KIAA1958, CACNA2D4, KRT86, ARHGAP24, NRG1, FAM162B, PECAM1, KLHL17, DENND6B, NFATC2, XKR8, QPCT, SPINK6, SGSM1, C1QA

Column: pcbi.1010761.s009.xlsx-Epi_GEMs-V5553
Genes (36): TLR4, SLC36A4, RRM2, PHACTR1, SPP1, ZNF677, FBN2, ARHGEF37, KRT75, PAQR6, KCNG1, MAP3K7CL, GFI1, HCFC2, ZNF554, ZCCHC2, SPRR2B, RRAGD, CR1, TCEANC2, COL12A1, TM7SF2, C3AR1, ZNF678, FCN1, PLVAP, MLC1, SERPINB3, MT1M, ARRB1, IL17A, GSTM3, DYSF, KLHL17, STARD9, SLC25A38

Column: pcbi.1010761.s009.xlsx-Epi_GEMs-V5554
Genes (38): TCAF2, CD55, ABAT, BEX4, HRH2, CTLA4, SEMA4F, IQCN, USP28, CA13, S100A6, ALDH3B1, NAP1L3, NOL4L, NLRC5, NEDD9, PLTP, GALNT7, PDE1B, GIGYF1, ARHGAP18, FAM221A, GZMB, LIX1L, SYNE1, TPSAB1, ZNF671, KLHL17, CHRNE, THBD, HERC6, IL21R, IGFLR1, ZNF684, RASGRP1, SETD7, MKI67, TMPRSS6

Column: pcbi.1010761.s009.xlsx-Epi_GEMs-V5555
Genes (37): CD7, DPP4, PLEKHO2, PDGFRA, VPREB3, IL21R, SMAD7, VWF, IRAK3, PXDN, PDE7B, BNC2, APOLD1, NR2F1, BTK, RNF125, USP9Y, RBP7, CH25H, LILRA1, MITF, S100A12, PHF7, CEP126, SERPINB3, LRIG2, APOBEC3D, BCL2L14, ALDH1A3, TMIGD2, FSD1, ABCA2, CD80, PRR4, KLHL17, MASP1, RGS4

Column: pcbi.1010761.s009.xlsx-Epi_GEMs-V5556
Genes (42): PHF21A, PDGFB, CXCL8, ZFP14, KLHL17, TNNC1, PLCXD1, MYO5A, NBPF15, PDGFRL, RPA4, COL10A1, CEP290, ZNF169, ZNF585A, ZNF28, PTGS1, IL13RA2, CD69, KLHL3, SEZ6, FGR, MMEL1, VIM, GPC3, NLK, SNTB1, STX11, NAAA, CYTH3, TNFSF12, SLC12A6, ELK3, YPEL4, FMOD, GGT5, SIRPB1, ADAMTS2, LAX1, KCTD21, KCNE3, FCER2

Column: pcbi.1010761.s009.xlsx-Epi_GEMs-V5557
Genes (40): MME, CYB5R5, SULT2B1, CXCR6, KCNK6, KLRK1, KANK3, CCDC80, SRGN, CCL20, CLDN4, CCDC146, CAPN12, SHISA2, NAP1L3, PITPNM2, KLHL17, AQP3, MAL, PCDH1, ZNF778, ANTXR2, IGFLR1, PGD, ASPM, ALDOC, TAS2R4, ZNF669, SLC49A3, RECK, ZNF432, COL5A1, ADGRG3, BCL2L14, CCL22, CNTNAP3B, TNFSF15, FRAT1, AMZ1, PLAC9

Column: pcbi.1010761.s009.xlsx-Epi_GEMs-V5558
Genes (35): KIF20B, LCN2, VCAN, HS3ST1, SH2D1B, PLAC9, ANKRD28, ZIK1, CD200R1, GPR162, CGAS, MMS22L, CXCL9, KPNA5, SLC40A1, TRMT1, PRICKLE4, ARHGAP19, SLC23A2, PDE3B, NCCRP1, VAMP1, TDRD9, FCRLB, KLHL17, CATSPERG, SPRR2A, ENG, PTCRA, HEATR3, ITGA9, E2F5, KBTBD8, CD8A, GTPBP2

Column: pcbi.1010761.s009.xlsx-Epi_GEMs-V5559
Genes (33): DUOXA2, SLFN12, ALG11, CLDN1, NDST2, MAN1C1, LTF, BCAT1, DPYSL2, ITPKB, AMIGO2, EPHA4, TSPAN5, TMPRSS11E, STAG3, KLHL26, CEBPB, ODAPH, KLRC4, GTPBP2, KLHL17, CXCR5, CRIP2, LILRA5, LRP3, ZNF778, HINFP, NDOR1, KIR3DL1, ADGRE1, LEF1, ACP3, FAM184A

Column: pcbi.1010761.s009.xlsx-Epi_GEMs-V5560
Genes (42): ZEB1, SCN1B, POSTN, IGFLR1, TNFRSF1B, ZNF764, SLC35E2B, LHFPL6, E2F5, ZNF813, PIP, HASPIN, ADHFE1, PLAGL1, FXYD7, SEMA3A, POLI, ZNF28, C1orf21, SYTL2, LRRC26, KLHL17, PTMA, MTG1, MFAP5, JAZF1, SULT1C4, LGALS7B, COL6A1, HRH2, OSGIN2, TLR8, BANK1, CKS2, PLTP, FN1, TSHZ1, CABP4, IGFBP3, MAP3K10, IPCEF1, ZNF687

Column: pcbi.1010761.s009.xlsx-Epi_GEMs-V5561
Genes (41): MME, NEDD9, GIMAP5, EPB42, KLHL17, DCP1B, TRERF1, ANKH, CNR2, HLX, ADHFE1, TPCN2, ANKRD44, GPR68, OLFM2, PATL2, LST1, FXYD2, FILIP1L, ZFYVE26, PLXDC1, CEP192, BKGD, COL1A2, SULT1A3, PGD, LMOD3, SYTL2, LEF1, TUBA1B, DIRAS3, JAK3, MAML3, ZZEF1, ZNF831, MMP13, SLC6A14, SLC27A2, ZNF287, CNN3, KRT7

Column: pcbi.1010761.s009.xlsx-Epi_GEMs-V5562
Genes (38): JAK2, CD101, NIBAN1, C1orf21, SELE, IL18RAP, MMP17, ALOX5, MAP3K8, ZNF445, VPREB3, ACTG2, EFEMP1, KLHL17, SAP25, POU2AF1, ARL17A, CALHM2, ZNF256, FAXDC2, GPR27, SPON2, SIGLEC7, MKI67, CYGB, OASL, NCF2, DUOX2, RASA4, ICA1, ZNF778, OSM, MEFV, DES, GBP5, INPP5B, TCL1A, CYRIA

Column: pcbi.1010761.s009.xlsx-Epi_GEMs-V5563
Genes (36): PRRT2, NLK, PRR7, SYTL2, ADAMTS4, C5AR1, APOLD1, GNG11, SLC22A15, ITPK1, MPP7, RGPD5, CD52, STAG3, RNASE1, ZNF831, GPX3, TGM2, CXCR2, TNFRSF18, ADGRE2, ISLR, TCF4, HACD4, LAMB1, KLHL17, UBASH3B, NOL4L, PLCL2, LRRC32, PHC1, IFI27, CLIP4, TOX, TSHZ3, MT1G

Column: pcbi.1010761.s009.xlsx-Epi_GEMs-V5564
Genes (37): MKI67, STC2, MPV17L, ARSD, IPCEF1, NID1, SETDB1, F2R, SLFN12L, STATH, ATP1A3, PDP2, SDR42E2, MTG1, ARMH1, USP35, PRH1, NPPC, ZNF783, AURKB, LMBRD2, IFI44L, PCDH9, SEMA4F, STAT4, EPB41, MEX3C, GZMM, ZNF738, POLI, IDO1, FBN2, TNFRSF11B, TLR4, ZNF736, KLHL17, ANKH

Column: pcbi.1010761.s009.xlsx-Epi_GEMs-V5565
Genes (35): SP140, FCN1, SMAD9, KRT6C, ZNF440, STS, TENT5C, TGFBR3L, CPM, IGSF6, CD2, CEACAM1, SCX, KLHL17, LILRA4, ARID3B, TPK1, KRTDAP, TBC1D4, DNAH1, LGALS2, TNXB, CEMIP2, ZMYM3, EPC2, SLC16A7, SLC9B1, TLR4, CEACAM4, GDF15, CYRIA, PPP2R2B, ADGRF1, DFFB, PRKCQ

Column: pcbi.1010761.s009.xlsx-Epi_GEMs-V5566
Genes (39): CAPN15, IL36RN, KDR, ZNF10, KLHL17, ZNF708, BBS9, AP1S3, SLC27A2, S100A12, EGR2, MASP1, FAM184B, OAS2, CALML5, TMEM204, FXYD2, KCNG1, DERL3, LILRB4, OLFML2A, SNX9, MICA, ZBTB16, COL5A1, RCSD1, TLR5, ZNF441, ZNF439, CXCR2, ZNF773, BCL2A1, SLX1A, PIK3AP1, TIMP1, AQP9, NPPC, GNGT2, ZNF25

Column: pcbi.1010761.s009.xlsx-Epi_GEMs-V5567
Genes (37): FBXW8, KCNK6, ZNF831, SATB1, NPIPB4, PNMA5, ENPEP, SEZ6, IL18RAP, ZNF682, GNG4, LMCD1, MME, TOGARAM2, SIRPG, FGF4, ZNF253, SPMIP4, BCAS1, PCLAF, FMOD, ANPEP, IFITM3, MSC, STS, PTX3, NCF2, COL10A1, TNFSF4, TRIM23, IFI30, KLRD1, ZNF675, DUOXA2, SCN1B, HSD11B1, KLHL17

Column: pcbi.1010761.s009.xlsx-Epi_GEMs-V5568
Genes (40): IL10, TLE3, ADAP2, RAD51B, PTGES, TLR5, KLHL17, NKG7, PLPP3, ACKR4, APOM, IL11, MAN2A1, SAMD4A, ARRDC5, H1-3, COL11A1, VAMP1, APOE, LAX1, TNFSF4, ZDHHC2, BATF3, TMEM176B, SETD6, TIE1, L3MBTL4, COL15A1, AKR1C3, BICC1, APBB1, FAM162B, EMILIN2, NLRC3, TBC1D31, NCF2, FGFR1, CCPG1, RINL, GPBAR1

Column: pcbi.1010761.s009.xlsx-Epi_GEMs-V5569
Genes (42): TNFSF4, PTGIR, ADTRP, SPON1, CLDN14, SLFN11, KLHL17, RNASE7, PTHLH, PLEKHG2, GLIPR2, ADAMTS2, MCTP1, CFL2, HEPHL1, CD8A, KIF20B, FAM169A, NPDC1, IGIP, HCAR2, NLRC3, AGL, TBC1D31, RAB29, TPSB2, ANPEP, SLC16A6, ADCK1, C2CD3, ANKRD55, KCNE3, UBE2C, LYZ, ZNF100, FAR2, CD300E, ACTB, CLDN3, PEAR1, DKK3, NAIP

Column: pcbi.1010761.s009.xlsx-Epi_GEMs-V5570
Genes (41): CXCR2, ZFAND4, IL12RB2, SIRPB2, GPR146, PTMA, MCM9, SPRR2B, APOBEC3H, TBC1D31, DKK1, LAX1, ZNF792, KCNE3, CD36, AKAP12, PAX5, CCDC88B, MZB1, CST7, IGF2, F8, CD14, SLA, TSHZ1, LRRC37A2, S100Z, IGFBP4, FDCSP, SPIN4, KLHL17, DEFB1, MEF2C, MRPL38, RBP7, ZNF347, BDKRB2, SPTSSB, ACP3, KLRB1, RNF157

Column: pcbi.1010761.s009.xlsx-Epi_GEMs-V5571
Genes (43): SELENOM, MFAP2, LYNX1, KRT1, IL18R1, KLK6, ZSCAN9, LY96, TMPRSS11E, AKAP12, NFAM1, VCAM1, NAP1L3, CNR2, FPR2, REM2, MILR1, WFDC1, KCNE4, ZNF564, H4C16, MYCT1, ACTC1, PDPN, GSTP1, TOR4A, SYTL2, CSGALNACT1, KPNA5, AGAP9, UBASH3A, PRKCE, JAM2, BATF, KLHL17, FES, GIMAP6, PCDH9, ZNF517, SARM1, SCN1B, WDR76, PDP2

Column: pcbi.1010761.s009.xlsx-Epi_GEMs-V5572
Genes (38): DNAAF9, ERMP1, CBFA2T3, RGS9, FCGR3A, SPTSSB, SYT11, ENPP4, SGTB, SPRR2F, GCNT2, KLHL17, STAMBPL1, IL1B, CCL11, GCNT4, FGFR1, ATG14, HSP90AA1, MMRN1, PTX3, SYT5, RASA4, CSF1R, GPR68, HHAT, CA9, TMEM71, GZMK, ZNF865, RAB11FIP1, STEAP4, CACNA2D3, DEFB1, CNTNAP3B, QPCT, C1QTNF3, STARD4

Column: pcbi.1010761.s009.xlsx-Epi_GEMs-V5573
Genes (39): MSMB, FBLN1, VIPR1, CD4, B3GAT1, TNFSF13B, ZNF573, PRRT3, CEACAM4, TSC22D2, SEMA4F, SOD2, GNG2, SNX10, ELAPOR1, USP9Y, VIPR2, PYROXD2, AIF1, ERCC6, COL18A1, STMN1, ZSCAN16, COLGALT2, GPRASP1, LAIR2, SCN3B, KLHL17, ZNF677, AMIGO2, ZBTB10, CCR5, ICAM1, PCDH17, CLDN5, CCNA2, MAP1A, SH3BGRL2, CCL21

Column: pcbi.1010761.s009.xlsx-Epi_GEMs-V5574
Genes (41): GATA2, ITGA5, PRSS57, ZNF284, ASB2, EXOC6, SORBS2, PLXND1, ZNF273, MYO1F, SLC25A45, KLHL17, DAPK1, RCSD1, ARMCX4, GOLGA8Q, SPRR2G, TCAF2, STK36, SLC31A2, CCL8, TCFL5, SLC27A3, LAIR2, MVB12B, PRDM15, ZCCHC18, COL6A3, ZNF441, LHFPL6, IL24, CSF2, C1QC, KCTD7, ZNF2, RPL7, APOE, EMP1, FRY, SPNS2, FCRLA

Column: pcbi.1010761.s009.xlsx-Epi_GEMs-V5575
Genes (37): NUDT7, NBPF12, CAPN12, ZNF319, CBFA2T3, CLDN11, SLCO2A1, PITPNM2, SLC16A3, NEFL, AKAP12, KLHL17, SEMA7A, FUT7, GZMK, CALML5, CKLF, GNA13, CDH6, IL10, TSHZ3, TMPRSS11B, TSPOAP1, FBN1, ANKMY1, UBE2C, LY6G5C, ATG9B, APOBEC3A, CALHM6, ZNF589, MBOAT1, VNN1, FPR1, FMOD, PRKCE, PLPPR2

Column: pcbi.1010761.s009.xlsx-Epi_GEMs-V5576
Genes (35): CHKB, LACTB, COX4I2, CCL21, CBLB, MNDA, NCDN, HEPHL1, GDF11, SLC6A14, TOP2A, ERCC6L2, SPMIP8, SP140, GIMAP7, ADAMTS9, RGS9, KLHL17, CFH, CD81, ZNF180, SGPP1, BAMBI, IL23A, C5orf63, AURKB, IRAG2, EPCIP, SLC24A1, IGIP, SFRP2, GPX2, RHOU, CTSS, ANKS1B

Column: pcbi.1010761.s009.xlsx-Epi_GEMs-V5577
Genes (40): TIGD7, BRICD5, SDC2, SAMD9L, SELENOP, KLHL17, NFKBID, PADI2, BCKDHA, PTGER2, PLAGL1, IL1RN, AMTN, ADAM12, ARHGAP11B, DCP1B, MUC4, CD74, AFF3, INKA2, OMD, CIITA, DPP4, EOMES, DYSF, TPSAB1, HDAC10, IRAG2, FPR3, ATP11A, LCAT, SERPINB7, ITGA10, COL12A1, FMO5, IFITM10, SLC46A3, DISC1, AGO4, TSPOAP1

Column: pcbi.1010761.s009.xlsx-Epi_GEMs-V5578
Genes (39): ANKRD55, KSR1, SERPINB3, HOXD9, KMO, XBP1, ZBTB32, HOXB3, ZSCAN16, ACVRL1, ZNF585A, INAFM2, SNX9, KBTBD8, KRT6C, KRT81, BCL2, PDE1B, SULT1C4, IL10RA, MYO15B, CEP128, JAKMIP1, CD59, LUM, KLHL17, ZNF76, ICOSLG, CCDC152, CRTAM, TOR4A, ITFG2, NUPR1, NPIPA1, RGS16, RAB33A, MCF2L2, FCGBP, RHOV

Column: pcbi.1010761.s009.xlsx-Epi_GEMs-V5579
Genes (40): RALGPS2, SPP1, MLYCD, SCML4, CYSLTR1, LIPH, RHOBTB3, CRABP1, NCF1, IGF2, LCN2, KANSL1L, BTBD9, CARMIL2, S100A11, POSTN, SCG5, KLHL17, NPW, FDXACB1, TLR7, CAV1, P2RX5, CLSTN3, IKZF2, AGR3, ATR, ZNF546, POU5F2, FILIP1L, MMRN2, ZNF829, GASK1B, ZKSCAN2, COL4A1, WNT2, SEC24A, CLEC7A, PYHIN1, ACACB

Column: pcbi.1010761.s009.xlsx-Epi_GEMs-V5580
Genes (43): DGLUCY, ATP9B, EMILIN1, CAPG, TUBB, BEND7, HCK, NCAM1, PLAC9, TMEM45A, RNASEL, MZB1, TBX21, MMP12, SLA, RAMP3, STXBP6, S100A12, FSTL1, FCRL1, ZAP70, MT1M, AOC1, LILRB4, KLHL17, TUT1, ABCD1, CD9, ZNF780A, ARHGAP18, SLC30A4, COL5A2, SGSM1, BGN, TGFBRAP1, SLC35E2B, TCAF2, C12orf42, AGR3, RHOU, ITPKB, ZNF28, XKR8

Column: pcbi.1010761.s009.xlsx-Epi_GEMs-V5581
Genes (45): TDO2, LCN2, SHD, PHACTR1, VAV1, SCEL, PTCH1, SZT2, NATD1, CYTH3, LYNX1, SEC24A, ZSWIM1, SGK1, DYSF, SMOC2, ADAMTS6, ADAT2, JHY, NPIPA1, ULK2, CNNM3, GPBAR1, NR4A3, KRT78, HIRA, FOLR3, KLHL17, RAB11FIP1, FRAT1, GNG2, SAMD3, ANKRD35, MACC1, ZNF682, WNT2, MMP11, MAN2B1, LGALS7B, H1-3, RGS1, ZBTB32, HHAT, SMIM5, CPA3

Column: pcbi.1010761.s009.xlsx-Epi_GEMs-V5582
Genes (39): SFRP1, CHI3L1, KLK1, LAMP5, PRDM1, TIGD7, FHL1, MUCL1, MYEF2, LAT2, SLC18A2, SLC45A3, H2BC15, GPR27, SLC1A7, ZNF615, C2CD4B, TAMALIN, E2F5, TMOD2, ZNF546, CD226, BTN3A3, TNFSF4, RPTOR, PABIR3, ZNF134, TTN, CD93, FIBIN, COCH, GZMH, MICAL1, TIMP2, RAB33A, KLHL17, PXYLP1, TMEM158, CCR10

Column: pcbi.1010761.s009.xlsx-Epi_GEMs-V5583
Genes (39): MAP1LC3A, CLNK, TMEM158, ANKRD42, PFN2, KRT5, ACAA2, ASPHD2, ATG9B, PNMA5, TPRG1, MORN3, FAM110D, ZNF525, USF1, ZNF517, RNASE7, AKAP12, STC1, APCDD1, CLDN4, CCR10, GDPD5, ACP6, KLHL17, VIM, PAX5, SYTL2, GGT1, CKS2, MACIR, RGS1, TIMP3, MAN1A1, P2RX5, C2CD4B, CD74, OTULINL, PDGFD

Column: pcbi.1010761.s009.xlsx-Epi_GEMs-V5584
Genes (33): CCL4L2, LRRC25, HHEX, DRC8, TMEM170B, DGCR6, KLHL17, NNMT, JAML, MRPL38, BICC1, MRGPRF, CPD, ITGA9, ZNF880, DEGS2, AKT3, ISG20, KCNK12, CD248, CFL2, MCEMP1, PLPPR2, CD52, CALML5, ZNF568, CEACAM21, SOCS2, NRL, PDGFRB, PTGER2, CD244, ZNF527

Column: pcbi.1010761.s009.xlsx-Epi_GEMs-V5585
Genes (39): CD226, CD6, HIGD1B, DRC12, BCLAF3, CRCT1, LUM, OLFML3, KLHL17, GLIPR2, KCNE4, PROK2, PDGFB, CXCL17, SYK, H4C16, MUC4, C1orf21, SERP2, H1-2, FCSK, CASD1, ZDHHC1, TAS2R14, NPPC, CD209, NEDD9, BGN, ARL11, TMEM204, FGFBP3, SLC51A, MMP14, ABI3BP, SAMSN1, CCDC136, GTSF1, TSPAN32, FPR1

Column: pcbi.1010761.s009.xlsx-Epi_GEMs-V5586
Genes (40): DUOXA2, GAPT, JSRP1, SLC24A4, ACTA2, IGF1, SEMA3A, FUT7, ENO3, FABP4, FOXO1, PDE6B, NID1, MGP, CH25H, C5orf63, DIRAS3, ZNF564, SAT1, KRT6B, KLHL17, TGFBR3, UBASH3A, EGR3, LST1, CCDC7, C5AR1, COMP, TNFSF8, TASL, SLC9A9, ZNF439, TCEAL9, IL2, CAMK1, SPINK2, RASSF4, DSC2, ZNF14, IFI6

Column: pcbi.1010761.s009.xlsx-Epi_GEMs-V5587
Genes (34): ZNF440, STC2, FGFR1, ALDH2, PDE9A, PLA2G7, GRB10, MATN3, SNAI1, ATP11A, SFMBT2, ADAM12, SLC16A11, GZMK, HNMT, RAB39B, SHROOM4, SNTB1, SYT15, SRGAP2C, SGK1, PAGE2, KLRD1, MAML2, GPR34, CD81, CD40LG, MYO7A, KLHL17, CCDC184, TNFSF14, DIPK2B, CLDN1, TAGLN

Column: pcbi.1010761.s009.xlsx-Epi_GEMs-V5588
Genes (37): CH25H, LRRC17, SCX, FCER1G, SLC16A7, RENBP, SLC25A45, TM4SF18, CXCL5, RIC8B, CCR6, CKLF, MTUS1, CD55, FTH1, SLC6A16, ADGRE1, IQCN, POLI, LETM2, STAC3, CD93, HLX, KLHL17, PI3, KLK10, G0S2, NTS, PRSS57, LFNG, COL8A1, DENND6B, FOXO4, CAV1, CIMIP2B, CBFA2T3, TMSB15B
